Paper: PMC10830479 (part 3 of 3)
Source: Rummagene, which extracts columns of genes from supplementary tables. Genes are given as human symbols even where the study used another organism, and not in the table's order.

Column: 41467_2024_45143_MOESM16_ESM.xlsx-Supp_Data_13-Supplementary_Data_13_Relative_contributions_of_ligands_and_receptors_to_signaling_pathways_during_myometrial_aging
Genes (7): CALCR, CD22, CD48, HGF, IL10, L1CAM, NGF
